Gene lists read by software from the paper's tables and supplementary files (Rummagene). Names were converted to human gene symbols, whatever the organism studied; row order is not kept.

Genes (26): PPARG, EGF, ESR1, PTGS2, CASP3, TP53, VEGFA, CRP, NOS3, HRAS, SIRT1, MMP9, CXCL8, MAPK1, AKT1, JUN, PTEN, MAPK8, FOS, SRC, TNF, CCL2, IL10, HIF1A, IL6, MTOR
Column: ECAM2021-9928282.nxml--Target_name
Caption: HGD acting on DN. A total of 27 targets were selected, as shown in **Table 3**  Information about core targets and topology attributesVEGFAIL6TNFAKT1TP53CASP3SRCEGFPTGS2MAPK1JUNCXCL8MAPK8MMP9IL10IL1 BCCL2NOS3PTENMTORPPARGESR1FOSSIRT1HRASCRPHIF1A

Paper: PMC8121566
